Paper: PMC3374895
Source: Rummagene, which extracts columns of genes from supplementary tables. Genes are given as human symbols even where the study used another organism, and not in the table's order.

Column: v1.xml-Table_3-CBCL_Psychopathology_Class
Genes (5): C2, C3, C4A, C5, C7
